Paper: PMC7835941
Source: Rummagene, which extracts columns of genes from supplementary tables. Genes are given as human symbols even where the study used another organism, and not in the table's order.

Column: fgene-11-572707.nxml--Gene_name
Caption: cDNA (Takara Bio Inc., Japan) to analyze the mRNA and miRNA content in samples. **Table 2**  The primers in this workmiR-193a-3pACTG2SMACalponinSM22aMMP-2MMP-9MYH11U6GAPDH
Genes (6): ACTG2, GAPDH, MMP2, MMP9, MYH11, SMN1
